Paper: PMC12033321
Source: Rummagene, which extracts columns of genes from supplementary tables. Genes are given as human symbols even where the study used another organism, and not in the table's order.

Column: 41419_2025_7664_MOESM1_ESM.docx-0-Gene
Genes (14): ACTB, CD36, FABP1, FABP2, FFAR1, FFAR2, HNF4A, IFNG, IL1B, IL6, NRF1, PPARA, PPARGC1A, TFAM

Column: 41419_2025_7664_MOESM1_ESM.docx-1-Gene
Genes (21): ACADL, ACADM, ATP5PB, ATP5PO, COX6C, COX7A2, COX7C, CYC1, HADHA, NDUFA1, NDUFA3, NDUFA9, NDUFC1, NDUFS6, PPARGC1B, SDHA, SDHB, SDHC, SURF1, UQCRC1, UQCRH
